Paper: PMC7218227
Source: Rummagene, which extracts columns of genes from supplementary tables. Genes are given as human symbols even where the study used another organism, and not in the table's order.

Column: mmc4.xlsx-LSD1_vs_EV-Unnamed_1
Caption: Supplementary data 4
Genes (33): AGAP4 CARMIL3 CASTOR2 CLEC18C CYP4B1 DOC2B FAM156A FBLL1 FPGT-TNNI3K FSBP H4C11 HFE HP IFI27 IFI6 IFITM1 KDM1A NPW OAS2 PATE4 PLA2G4A PLGLB2 PTGES3L RDH16 SH2D3A SLC6A4 TDRD1 TNFRSF6B TRIM49 TRPV1 WDR88 XAF1 XG

Column: mmc4.xlsx-SRRM4_vs_EV-Unnamed_1
Caption: Supplementary data 4
Genes (296): ABCC11 ACHE ACSL4 ACSL6 ACTL6B ADAMTS7 ADCY10 ADGRG2 AGAP2 AKR1C3 ALDH1L1 ALDH1L2 AMER3 AMOTL1 ANK1 AP3B2 AREG ARL9 ATP1A3 B3GALT2 BATF2 BEX1 BICDL1 BIRC3 BSN BST2 C1orf162 C3orf52 C7orf25 CACNB1 CAMK2N2 CAMKV CARMIL2 CASP1 CASTOR2 CBARP CCDC13 CCL5 CCNP CDKN1A CEACAM1 CELF3 CELSR3 CEP85L CHGA CHGB CHRNB2 CKMT1A CKMT1B CMYA5 COL12A1 COL17A1 CPLX1 CPM CRIP2 CXCL10 CXCR4 CYLC1 CYP4F2 CYP4F3 DDX60L DISP2 DNAI3 DNAJA4 DPYSL4 DRAXIN DUSP14 DUSP5 EGR1 FAS FAXDC2 FBN2 FDXR FGF1 FGF18 FGF21 FILIP1 FOSL1 FOXD4L6 FSBP GAD1 GBP1 GBP3 GCNA GDAP1 GH1 GLIPR1 GLP2R GOLGA6L10 GOLGA7B GPR19 GPRIN1 GRB14 GRHL3 GRIP2 GUCY1A2 H2BC11 HAPLN3 HCN2 HERC5 HES2 HGH1 HMOX1 HNF4A HOXB9 HP HRH3 HSPB8 ID1 ID3 IFI27 IFI30 IFI44 IFI44L IFI6 IFIT1 IFIT2 IFIT3 IFITM1 IL15 ILDR2 INSYN2A IQSEC3 IQUB ISG15 ITLN2 IVL KCNB1 KCNC1 KCNC2 KCNH2 KCNH6 KCNK3 KCNQ2 KIAA1614 KIFC3 KLF8 KREMEN2 KRT16 KSR1 L1CAM LACC1 LAT2 LCE1B LGALS9 LMO7 LPXN LRATD1 LRIT3 LRTM2 LSMEM1 LVRN MAP1A MAPK10 MAPK8IP2 MBD3L2 MBD3L3 MESP2 MMP24 MPP3 MRGPRE MUC19 MYO1A NAPB NAT16 NEDD8-MDP1 NEURL3 NFASC NIBAN1 NKAIN1 NLRC5 NMNAT2 NOS1AP NPIPA2 NPR3 NR4A2 NSG1 NSG2 OAS2 OASL OLFM1 OTUD7A P2RX5 P2RY2 PCP2 PGBD5 PHF21B PLA2G4C PLA2G4D PLAG1 PLCL2 PLEKHG1 PLK3 POTEJ PPM1D PRAMEF12 PROCR PRR18 PRSS1 PSD PSMB9 PTAFR PTCHD4 PTPRN2 PWWP3B PYGM PYURF RAB39A RAB44 RAET1L RAP2B RASAL1 RDH16 RELB RELL2 RNASE7 RRAD RSAD2 RTBDN RTL9 RTN2 RUNDC3A SAMD9 SAXO5 SCG3 SCN3B SCN8A SCNN1G SCRN1 SEC14L5 SEMA6B SERPINB5 SERTAD1 SEZ6 SFN SLAMF7 SLC22A10 SLC25A34 SLC31A2 SLC6A17 SLITRK1 SNAP25 SORCS2 SPATA46 SPRR1A SPTBN4 SRRM3 SRRM4 STMN3 STMN4 STON2 STX1A SULF2 SYP TECTA TENT5A THSD4 TMEM121B TMEM145 TMEM151A TMEM198 TNFAIP3 TNFRSF12A TNFRSF6B TP53I3 TRAF1 TRANK1 TRIM22 TRIM49C TRIP10 TUBA1A TUBB3 TUBB6 UBD UGT1A6 UNC13A UNC5A UNC79 UNC80 USP29 VGF VWC2L WFIKKN1 XAF1 XG YPEL3 ZDHHC19 ZIM2 ZMAT3 ZNF165 ZNF208 ZNF385A ZNF385B ZNF540 ZNF750 ZSCAN4
